Paper: PMC8960386
Gene lists read by software from the paper's tables and supplementary files (Rummagene). Names were converted to human gene symbols, whatever the organism studied; row order is not kept.

Column: Table1.DOC-0-Gene
Caption: Click here for additional data file
Genes (8): SPP1 SLC2A4 RUNX2 FABP4 GAPDH HPRT1 SOX9 BGLAP
